Paper: PMC8693629
Source: Rummagene, which extracts columns of genes from supplementary tables. Genes are given as human symbols even where the study used another organism, and not in the table's order.

Column: main.nxml--Target
Caption: hMSC and was used as housekeeping gene [20]. Used TaqMan™ probes are listed in **Table 2**  TagMan™ Gene Expression assaysALPLCHRDIBSPOCNRPLP0RUNX2
Genes (6): IBSP ALPL BGLAP RUNX2 RPLP0 CHRD
